Paper: PMC13080003
Gene lists read by software from the paper's tables and supplementary files (Rummagene). Names were converted to human gene symbols, whatever the organism studied; row order is not kept.

Column: pnas.2527693123.sapp.pdf-2-S11
Genes (5): RPS13, RPS15, RPS16, RPS17, RPS18
